Paper: PMC10125911
Source: Rummagene, which extracts columns of genes from supplementary tables. Genes are given as human symbols even where the study used another organism, and not in the table's order.

Column: main.nxml--Gene
Caption: upregulated, relative to controls (Figure 4A). The 10 most significantly DEGs are outlined in **Table 5**  Ten DEGs during stimulated VWF release with the greatest fold changeLCP2MESTSCN3APCDH10CDH11RETSERPINB2EMILIN1RBP1BRSK2
Genes (10): BRSK2, LCP2, RBP1, CDH11, RET, MEST, SERPINB2, SCN3A, EMILIN1, PCDH10
